Paper: PMC12589497
Gene lists read by software from the paper's tables and supplementary files (Rummagene). Names were converted to human gene symbols, whatever the organism studied; row order is not kept.

Column: 41598_2025_22345_MOESM2_ESM.docx-0-Genes
Genes (18): BID, CAMK2G, FTH1, GLUL, H2AC20, HSP90AA1, HSP90AB1, IL1A, IL1B, IL33, MLKL, NLRP3, PYGB, PYGM, TLR3, TNFAIP3, TNFRSF10A, TNFSF10
